Paper: PMC11237666 (part 2 of 2)
Source: Rummagene, which extracts columns of genes from supplementary tables. Genes are given as human symbols even where the study used another organism, and not in the table's order.

Column: spectrum.03516-23-s0004.xlsx-Ionocytes-Unnamed_6
Genes (41): SLC29A1, SYNE2, TFCP2L1, CENPC, ATP2A3, VPS13C, RARRES2, PSD3, CHD4, NUMA1, TCF25, RBM5, TACC2, GNAS, HIPK2, CHD2, SCIN, CHD6, AHNAK, MTSS1, GOLM1, OBSCN, DST, KMT2C, TCERG1, RABL6, LAMA4, NKTR, PATJ, AKAP9, BRWD1, DGKI, LUC7L3, GOLGB1, ABR, MUC16, AKAP13, SRRM2, PTPN21, IFI27, DCDC2

Column: spectrum.03516-23-s0004.xlsx-Macrophages_all-Unnamed_6
Genes (17): AOAH, FTL, ATG16L2, FCER1G, CD63, SERF2, CLEC10A, CTSL, CAPS, SIRAL2, SRGN, FTH1, PLIN2, CSF3R, JAML, LRRK2, BEST1

Column: spectrum.03516-23-s0004.xlsx-Secretory_Cells_all-Unnamed_6
Genes (11): RIMS1, TNFAIP2, MUC4, ALDH1A3, TPT1, MSMB, ABCA13, IFI6, ALDH3A1, UPK1B, SPRR3

Column: spectrum.03516-23-s0004.xlsx-Squamous_Cells_all-Unnamed_6
Genes (93): PRSS3, IFI6, BAMBI, CEACAM5, APP, IFRD1, TP53INP1, TOB1, S100A9, DSG2, TYMP, TRIM2, MTPN, S100A4, S100A8, C3, TSPAN1, AKAP9, FTL, UBL3, TIMP3, SAA2, COXFA4L3, KDM5B, FAM107B, SERF2, PRRG4, RNF19A, TMSB10, ZBTB38, GLUL, LDHA, IDO1, SAA1, SLC38A2, MAPKAPK2, AGR2, AKR1B1, PKM, CCNG2, KRT16, TMEM160, PHACTR4, GAN, GLS, CPEB4, NIPAL3, GSPT1, ARHGAP5, EEIG1, B3GALT5, KATNBL1, DDX3X, PPP1R15B, FCGBP, PDZK1IP1, ATP1B3, DHX32, RPTN, PARD6B, ISG15, AHNAK, GDE1, BEST1, ABCA13, IFI27, TXNIP, SPTAN1, VMO1, ANKLE2, PHACTR2, AQP3, YOD1, H2AZ1, DAP, EHD1, ATP1B1, LRATD2, CXCL17, ARHGEF12, RALA, CRIM1, SLC5A3, WDR26, VWF, RANBP9, VEGFA, USP38, LRRFIP1, LCN2, HECA, GNE, CNN3

Column: spectrum.03516-23-s0004.xlsx-T_Cells_all-Unnamed_6
Genes (30): HERC1, HLA-E, CYFIP2, NLRC5, SPN, HSPA1B, SUN2, MACF1, NACA, SLA, DYNC1H1, SYNE1, MYCBP2, HUWE1, ANXA1, SRRM2, DDX3X, DNAJB1, HSP90AA1, FLNA, ITGAL, HSPA1A, SNRNP200, ARHGEF1, ITGB2, TXNIP, HSPH1, AHNAK, SPTAN1, RNF213

Column: spectrum.03516-23-s0004.xlsx-AZGP1_high_Goblet_Cells-Unnamed_6
Genes (253): TXNIP, EIF4G1, NDUFS7, NDUFA6, EIF4G2, GRN, JUN, TTC3, HSPA5, NDUFB7, NIBAN1, HSP90AA1, FLNB, HDLBP, HSPB1, SRI, PDIA3, CUTA, CALR, TSPAN1, CALM2, ERP29, ATP1A1, GAPDH, FXYD3, NUCB2, HLA-C, SOX2, CREB3L2, DYNLL1, EDF1, KRT19, ECH1, SEC61A1, ALDH3A1, YWHAB, TUBA1B, TSPO, IFI27, KTN1, S100A8, COX8A, CXCL17, TUFM, CHL1, EPAS1, RAB25, CD74, ACSL3, NDUFB2, FOS, ASS1, SSR1, GFUS, S100A9, COX5B, TMBIM6, HNRNPC, VAMP8, UQCRQ, SMDT1, COX6B1, SCD, HSP90B1, KCNE3, GOLGA4, PPIB, DHCR24, XAF1, FAM3D, SNRPD2, COX7A2, UBB, CAPNS1, ECHS1, ENSA, NR2F6, CD36, HLA-B, ATP1B1, EIF4A2, TUBB, NCOA4, S100A6, XBP1, STARD10, CDC42, LY6E, PIK3R3, YBX1, HLA-DRB5, UQCR11, RPN2, PKM, C3, CAPN1, BLVRB, ATP5F1A, ATP5MC2, TRIM31, FAM107B, TMPRSS4, UBXN4, JTB, B4GALT5, CD24, KRT7, PTPRF, CDK2AP2, PRSS23, RARRES1, CANX, OAZ1, SERF2, SERPINB3, SYNGR2, UQCRH, NUCKS1, MDH2, ST6GAL1, CPD, GOLGB1, OST4, LDLR, GDI2, NDUFB10, NQO1, GSTA1, IFI6, FAU, PABPC1, COXFA4, UQCR10, PLEKHS1, SLC25A5, AGR2, DCXR, GSTK1, PPDPF, FDFT1, F3, TKT, MX1, RNH1, COMT, CTSD, FUT2, CYP2F1, SREBF1, ST6GALNAC1, EEF2, HSPA1A, DBI, SARAF, LYPD2, AKR1A1, S100P, CNDP2, DTX4, CST3, TOP1, TCEA3, RBM47, TUBB4B, HSP90AB1, STEAP4, UPF1, UBC, NUCLEOLIN, AQP5, FOSB, PRDX5, HLA-A, CCNI, CYP1B1, BAG1, RACK1, H3-3B, MSLN, IFITM2, COX7C, LGALS3BP, FDPS, SLC15A2, TPI1, CCDC69, ARF1, CCDC80, PERP, NDUFS5, GPX2, HINT1, TSPAN13, GSTP1, UBA1, SCAMP2, MLEC, IFITM3, PGK1, SDC1, HLA-E, PDIA6, HSPA8, EPRS1, TMED9, FBP1, UBA52, GOLM1, ARL1, GALNT7, GABRP, JUND, VMO1, NANS, ADH1C, ANXA2, SERP1, CFL1, KIF5B, SORD, ENO1, CSTB, PSAP, RAB10, KRT18, ASCC2, GLG1, A4GALT, TAGLN2, ATP5F1B, CYP4B1, NHERF1, CTSB, SELENBP1, SEL1L3, HSPA1B, P4HB, DEGS2, CAPN13, SSR4, COX7B, ALDH3A2, CREB3L1, MSMB, KRT8, GLUL, ATP5F1E, PSCA, ATP5ME, HSPH1, GUK1, TMSB10, ASRGL1

Column: spectrum.03516-23-s0004.xlsx-AZGP1_SCGB3A1_LTF_high_Goblet-Unnamed_6
Genes (8): IFI6, HLA-DRB5, IFI27, SCD, PLAAT4, HLA-A, SAA1, CALR

Column: spectrum.03516-23-s0004.xlsx-BEST4_high_Cilia_high_Ciliated-Unnamed_6
Genes (25): PIGR, ALDH1A1, PLAC8, WDR6, ALDH3A1, ADGRF1, SCO2, ABCA13, TSPAN19, PROM1, BTNL9, CFAP70, GSTA1, CHST9, TXN, GSTA2, PRDX1, DPY30, ADH7, WDR27, CP, HLA-F, TBC1D8, TNFAIP2, ETV6

Column: spectrum.03516-23-s0004.xlsx-BPIFA1_high_Secretory_Cells-Unnamed_6
Genes (11): GNAS, GPRC5C, SLC25A3, SLPI, ARG2, TPT1, ABCA13, PLEKHS1, SAT1, WFDC2, LCN2

Column: spectrum.03516-23-s0004.xlsx-Cilia_high_Ciliated_Cells-Unnamed_6
Genes (12): IFI6, ABCA13, DNAH5, SFPQ, HLA-C, GSTA2, HLA-A, CD74, HSPH1, IFI27, HLA-B, TBC1D8

Column: spectrum.03516-23-s0004.xlsx-Early_Resp_FOXJ1_high_Ciliated-Unnamed_6
Genes (232): PPP3CA, ERBB4, CFAP36, PROM1, APBB1, CFAP45, CFD, IQGAP2, SLC66A2, LPIN2, HSPB1, HLA-B, P4HA2, IER5, MTCH1, HLA-C, BPIFB1, ANXA4, RSRP1, PSCA, TRIB1, KIAA2012, IFITM3, CD99, DYNLL1, MTSS1, LDLRAD1, CEP126, AHNAK, KRT18, COBL, TUBA4B, ENKUR, CLXN, SPR, LDLR, KCNE3, ALDH3A2, SANBR, BCO2, CFAP263, KLF10, PBXIP1, TEKT1, HMGB2, XAF1, PIM3, SRPX2, RHOU, PAQR8, CDHR3, SELENOP, FANK1, GSTA2, AHNAK2, INHBB, DNAJB2, FAU, RBM3, PSAP, NFIC, BAG3, LRP11, CD200R1L, QSOX1, FLNB, FHAD1, SCNN1A, TMSB10, TMT1A, SPTLC2, RSPH1, NBL1, SLPI, ODAD3, SCGB2A1, RIBC1, RAB11FIP1, FKBP5, FABP6, ARSD, ZBTB7A, C3, ABHD2, CCDC33, MAPK8IP1, XBP1, CDKN1A, ICAM1, OAZ1, ID4, ID3, TFF3, DDX3Y, NFE2L1, SLC25A36, TMEM50B, OSBPL6, HOMER2, DNAJA4, PDK4, NELL2, PPL, CD74, HLA-F, DSG2, TM7SF3, KRT7, LRRC10B, CKB, GCLC, HP1BP3, ATP6V1D, SORD, IL33, SHROOM3, IFI6, PFKFB3, RALGAPA2, PABPC1, CFAP144, HLA-A, ERP29, METRN, TBC1D8, TFCP2L1, DYNLRB2, CFAP276, TNFAIP2, BHLHE40, MUC15, RNF145, SAA1, ST6GAL1, SUMF2, S100P, RTN3, TPPP3, IDI1, IFT140, MT2A, SPON2, NOL6, CDKN2AIP, PRKX, NIBAN1, MAFF, CNPY3, ADH1C, SGK1, LGALS3BP, MGLL, NFKBIA, METTL27, CYP4B1, LPIN1, POLR2I, LBH, DEDD2, CALR, CLCN3, RHOB, YBX3, DNAJB1, CROCC2, DHCR24, ID1, S100A9, SRD5A2, KIAA1671, APOD, SLC23A1, INSIG1, SLC6A8, MPC2, JUN, ENPP5, CCDC80, TSC22D3, PDE4DIP, GADD45B, CFAP53, BAIAP3, MS4A8, FTL, SLC43A2, PTP4A1, CCDC24, HLA-E, NWD1, VILL, KTN1, PRPF38B, LCN2, ANXA3, SLC44A4, PPIL6, CCNL1, KRT19, ID2, UBA1, LRPAP1, MUC16, PPDPF, CTSD, CRLF1, S100A8, SCO2, OGA, VSTM2L, HSPA8, SQLE, CFAP126, SOCS3, PKIB, MLEC, RIBC2, CLU, IFI27, WEE1, HMGCR, WFDC2, SMC1A, PPP1CB, HSPH1, TXNIP, CAPN2, SUN1, TOB2, ZBTB16, TNFSF10, CCN1

Column: spectrum.03516-23-s0004.xlsx-FOXJ1_high_Ciliated_Cells-Unnamed_6
Genes (153): GON7, BAIAP3, PTGES3, IGFBP5, DHCR24, MUC15, SPTLC2, MS4A8, HLA-A, SAT1, PIGR, DNAAF11, CDHR3, MAP6, DZIP3, VWA3B, SQLE, KIF21A, IGFBP7, ATP2A2, AHNAK2, LDLRAD1, CALM1, SLPI, SAMHD1, IL5RA, NUDC, SAA2, COBL, TNFAIP2, ERP29, CFAP53, TSPAN1, GSTA2, CFAP126, MAP1A, HLA-E, HLA-F, UGT2A1, ERG28, MORN5, RAB36, MGAT5, IFI6, DNAJA4, CCDC80, TXLNB, HOMER2, RETREG1, CAPS, FHAD1, CKB, UFC1, FAM216B, SERF2, HSPH1, PBXIP1, HLA-B, CLXN, OAZ1, ZNF106, TMX4, OSBPL6, PPIL6, HSPA8, NFE2L1, FTH1, LCN2, RIBC2, JPT2, TMSB10, LRP11, PSAP, PIERCE1, P4HTM, APBB1, IFI27, FKBP5, DRC1, HSP90AA1, CIMIP1, CCT3, CP, DNAJB1, CFAP45, LDLR, TMC5, HSPBP1, HLA-C, KRT19, IFITM3, WFDC2, CEP126, TIPE1, IPO11, UCHL1, DYNLL1, RSPH3, ENKUR, MUC16, ENPP5, IFT22, POLR2I, HSPD1, CC2D2A, HDLBP, ZMYND10, CFAP276, MSMO1, DNAJB2, SEC14L3, SPATS2L, KRT18, NWD1, UBE2H, TUBA1A, TEKT1, TCTN1, UPF1, RSPH1, NELL2, CYP4B1, PSCA, ACACA, CFAP263, SPATA18, CYB561, TBC1D8, HSP90AB1, SCGB2A1, TMT1A, RBM3, CCDC180, TUBB4B, DNAJA1, MAPK8IP1, SARAF, MPV17L, LRRC10B, CDKN1A, CFAP144, DRC10, CFAP36, SOD1, HSP90B1, PROM1, TPPP3, ARL3, PTPRT, SCO2, CD74, S100P, MGLL

Column: spectrum.03516-23-s0004.xlsx-MUC5AC_high_Goblet_Cells-Unnamed_6
Genes (13): CYP1B1, BPIFA1, ETV6, CD63, IFI27, XAF1, TPT1, LGALS3, CP, SCGB1A1, CEACAM5, TNFAIP2, ALDH3A1

Column: spectrum.03516-23-s0004.xlsx-Interferon_Responsive_Ciliated-Unnamed_6
Genes (6): POLR2I, IFI27, IFI6, TBC1D8, SCGB1A1, HLA-A

Column: spectrum.03516-23-s0004.xlsx-ITGAX_high_Macrophages-Unnamed_6
Genes (43): TNK2, SRRM2, LYST, ATG16L2, CCDC88B, AHNAK, CPSF1, TRIM44, CD63, HLA-DPB1, PLCB2, ADGRE5, JAK2, LRRK2, HLA-DMB, HERC1, HLA-DQA1, USP15, MS4A6A, AOAH, HLA-DRB1, JAML, CLEC10A, NOP53, HLA-DPA1, RNF213, UTRN, SAMHD1, FTH1, SIRAL2, SETX, MYCBP2, FGD2, ITGA4, CSF3R, FRY, CAPS, AKAP13, BEST1, NLRP1, CD74, FTL, ARHGAP4

Column: spectrum.03516-23-s0004.xlsx-SCGB1A1_high_Goblet_Cells-Unnamed_6
Genes (5): CYP4B1, XAF1, S100P, IFI27, RIMS1

Column: spectrum.03516-23-s0004.xlsx-SPRR2D_high_Squamous_Cells-Unnamed_6
Genes (13): LCN2, BEST1, SAA1, ELOB, TPRG1, PDZK1IP1, PRSS3, FTL, TMEM160, RNF222, SOX15, FTH1, PSCA

Column: spectrum.03516-23-s0004.xlsx-CCL5_high_Squamous_Cells-Unnamed_6
Genes (29): PSCA, B2M, S100P, SERPINB3, SPRR3, COXFA4L3, SPRR1B, IFI27, S100A9, IFI6, LCN2, TMSB10, SAA1, LGALS3, S100A8, KRT24, VMO1, ANXA1, TBC1D8, AGR2, HLA-A, WFDC2, HLA-B, GLUL, KRT7, KRT19, MUC1, TSPAN1, SLPI

Column: spectrum.03516-23-s0004.xlsx-CD8_T_Cells-Unnamed_6
Genes (84): HSPA1A, B2M, BTG1, RBM5, ACTB, ARHGAP30, HSPA8, SPTAN1, MYO9B, KMT2A, NFATC3, ZC3HAV1, HLA-C, HLA-F, UBC, GLG1, LCP2, MACF1, HLA-B, PTPRC, TMBIM6, DYNC1H1, JAML, AHNAK, NLRC5, TLN1, DDX17, TNF, TMC6, FLNA, SPN, SUN2, ITGA4, HLA-E, TMC8, PRRC2C, SRRM2, HSP90AB1, CFLAR, SPOCK2, DIAPH1, TXNIP, IGF2R, HSP90AA1, CYFIP2, SLA, SMG1, NOP53, RBM39, SYNE2, NACA, MYH9, CHD3, DDX3X, DDX5, ARL4C, ATM, SORL1, RBL2, MSN, GNAS, FYB1, ITGB2, SNRNP200, MYCBP2, ARHGEF1, HUWE1, EEF2, HERC1, TCF25, HLA-A, ACTG1, RNF213, SYNE1, ITGAL, AKNA, DNAJB1, RESF1, TAGAP, TPT1, AKAP13, HSPA1B, DUSP1, ACAP1

Column: spectrum.03516-23-s0004.xlsx-VEGFA_high_Squmous_Cells-Unnamed_6
Genes (15): APP, IFIT3, IFIT1, AKAP9, IFITM3, IFI27, IFI6, ISG15, GLS, XAF1, ARHGAP5, TIMP3, TYMP, RNF19A, ATP1B1
